Gene lists read by software from the paper's tables and supplementary files (Rummagene). Names were converted to human gene symbols, whatever the organism studied; row order is not kept.

Genes (49): ADAMTS6, HBEGF, IGFBP2, SERPINF1, MFAP5, SPP1, SERPINA6, GLIPR1, CXCL10, NDP, LUM, HP, TIMP1, PLA2G7, BMP2, C1QC, CYTL1, ADAMTS9, OGN, LYPD6, SELENOP, IGFBP6, ABI3BP, COL14A1, CST6, C2, VIT, RSPO3, BMP3, SERPINE1, SAMD9L, IGF1, PLAT, TTR, ISG15, NID2, LCAT, ANGPTL4, PROS1, CXCL11, SEMA3F, C1QA, CCN1, PTN, ITIH2, CHI3L2, C1QTNF7, OMD, IL15
Column: 41598_2021_Article_95403.nxml--DEG
Caption: with the expression of each individual medial DEG at the same location. We found 14,**2**  Highly correlated intimal DEGs with extracellular productsUp-regulated by flowSERPINA6GLIPR1SERPINE1ADAMTS9TIMP1IL15Down-regulated by flowCYTL1NDPSPP1C1QTNF7LYPD6LUMCYR61ABI3BPCST6PLA2G7OMDMFAP5

Genes (18): ABI3BP, LUM, TIMP1, GLIPR1, PLA2G7, IL15, LYPD6, CYTL1, SERPINE1, SERPINA6, OMD, C1QTNF7, ADAMTS9, CCN1, SPP1, MFAP5, NDP, CST6
Column: 41598_2021_Article_95403.nxml--Intimal_gene

Paper: PMC8352890
